Paper: PMC7870626 (part 2 of 7)
Gene lists read by software from the paper's tables and supplementary files (Rummagene). Names were converted to human gene symbols, whatever the organism studied; row order is not kept.

Column: 204_2020_2970_MOESM1_ESM.xlsx-cI_Pyrimidifen-Gene_ID
Caption: Supplementary file1 (XLSX 16231 KB)
Genes (2154): POLR2K STMN1 CNDP2 ROCK1 DUSP6 HSPA4 ALDH7A1 FKBP14 MYL1 BLCAP DFFA DCTN6 RBM6 GPS1 SMARCD2 CRYZ SMAD4 UBE2V2 EXOSC8 PRDX3 SCOC GAGE2A FKBP5 SNAP25 ABCB10 PUF60 SST CCNE2 BUB1 IPO5 SPEN CKS2 COX6C HSPE1 IL4R NSDHL GLRX POU4F2 CYP2E1 CDKN1A ZNF274 AP2M1 HSF1 KLF5 CEBPA TFAP2A DSG2 HIF1A HCK DRAP1 CS DHX29 ANKRD26 RAE1 SYN1 SPTLC2 RPL27 KCTD9 KAT2B COPB2 CHEK2 ABL1 RAB31 SLC25A5 HSPBAP1 TRAM2 DTL SRSF9 RNASEH2A EPHA3 AURKB PRC1 CDH5 RAB21 H2AZ1 SNURF HSP90AB1 INPP1 KIF4A MAN2B1 SPOPL FTL ORC4 UBQLN2 MMADHC ALDH2 EED PTX3 NCAPG EIF3E SLC5A6 CBR1 AKR1C3 DHCR7 MCM3 MRPS17 MRPL14 DYNLT3 TERF2IP ETNK1 VBP1 ARL4D RXYLT1 PRKACB NOSIP USP14 MAPKAPK5 ITPKC DDX60 E2F1 HDAC2 TNFRSF1B GGT1 MMP1 FBXO21 H2AZ2 ISG15 PRMT5 MCL1 ATP6AP1 CD55 NPTX2 PSMA1 DLG4 SLC75A1 ZFAND2A PAFAH1B3 CERT1 MRPL58 PSMD12 CLU CARD8 CGRRF1 CHAT PBK ENO2 ACBD3 SEC23A GRIN2D ZNF217 CCNC RPP40 NIT1 SUCLA2 STXBP1 PCM1 NPTX1 CRKL USP1 ANKRD36B KRT6A C1orf162 DCC ANLN FGF2 SLC25A27 PIN1 CCNB1 PHLDA3 YME1L1 RRP1B SMARCC1 CTNNAL1 BNIP3L BIRC6 RPS2 CDCA7 STAT1 RECQL RFC5 SHC1 CLIC4 SMAD3 CEMIP2 CDCA5 SACK1D CHEK1 GLUL PPP1CB STC1 RTN4IP1 IGF1R NHP2 HSPA1B PHF5A TGOLN2 HADHA ATP11C EBNA1BP2 SMIM15 FEN1 SUMO1 ACP1 SEPTIN5 GSTM1 EIF1 IQGAP1 SLC35A1 NOTCH2 JADE2 NUP107 GSTO1 IFI6 ABCB6 MYL12A PEBP1 TM2D2 RRM1 CCNG2 MMP9 AURKA USP7 NUCB2 HMGCR LYNX1 GAP43 CRELD2 FBXO11 ORC1 ADGRG1 CCND1 MKNK1 GABBR1 DBH PPP1R15A H2AX TTC17 DUSP1 ADAM10 COL4A1 CFL2 PIK3CA TALDO1 NIPSNAP1 CXCL12 FASTKD5 PRR11 PDCD6IP SLC37A4 ICMT PRKCD GINS2 TGFB1 OTX2 CALM1 AMZ2 NSG1 ST7 GJA1 ILF2 RAB11FIP2 DDX10 HDAC6 DNAJB9 LMNA IER2 EXT1 MBOAT7 SYT4 NDRG1 TBP PPCS IDH3A CPS1 ARHGEF2 BAD MORF4L1 MRPL12 ATP1A1 ADGRE5 NUP37 ZMIZ1 TSG101 B3GALT6 IPO13 BCL2L11 SCARB1 FZD1 ZNF682 NFATC3 MCM10 MAPK1IP1L PSMD9 RPS3 CIAO2B XPNPEP1 CDH2 GINS1 UBB P2RX3 H2AC15 GRWD1 PPP2R5A CNTN1 MRPL37 ADORA2A MMP2 PUS7 RHOA DNA2 TRAF1 PDHB SQSTM1 GNA15 ALDOA TIAM1 GOLGA2 PAF1 CETN3 HSPA13 DEPDC1 SYT8 ARID5B FCER1G GIMAP4 ZRANB2 EEF1G GADD45A TXNIP ATMIN NRCAM PSMD10 DERA RAB6C EFCAB14 ROBO1 PSMD2 ACTN2 UGT2B7 POC1B-GALNT4 PRKAR1A STK25 TESK1 XPC ASNS KIF5C RPL24 PSAP TXLNA CCDC86 NFKBIA CCN2 DCX HDAC9 RAD50 INPP4B MTHFD2 ASAH1 UCHL1 PRL XIAP FAM229B NOLC1 H3C4 CYB561 TPPP3 PLRG1 TXNL4B TFDP1 PTK2B TUBA1A RRP8 BID MBNL2 EXOSC4 NUDT9 LPGAT1 SLC2A3 PLOD3 ABCA6 TMEM185A ADCY1 SULF1 CCND3 GGCX H2AC19 H2BC3 RPL36 GADD45B NR1D1 HLA-E MTAP HACD3 YTHDF1 LDHA BLOC1S2 TYMS VIM PSMA7 RNPC3 CRY1 FZD2 P4HTM FKBP1A CPSF4 RPS7 SRSF2 TIMM22 ARFIP2 AMY1A MLEC SMAD1 PTPN1 TCTN1 EMX1 CDT1 AIFM2 LIMS4 NUP85 PITPNA FAH RBKS SCN3A MDH1 PCCB ACOX1 HAPSTR1 IFIT1 DNAJB6 COL5A1 PACSIN3 USP6NL CHMP4C RPS27L NMT1 NME2 H2BC12 AHRR MPZL1 CRK RAC2 ANXA2 NEFL MTHFD1 EZH2 CYCS RB1 SNX6 NFYB GBF1 GMIP UNKL SESN1 SLK RRAGA RRM2B WDTC1 DNAJC15 SRM RAD51C SPDEF KCNK1 CITED2 ZNF451 DUSP3 UHRF1 GLDC COX8A SMAD5 MIF PGM3 HAT1 ATP6V1B2 GLB1 KDELR2 HELLS HS2ST1 STAR NOP58 ERO1A KLK2 CDH10 MYC UBE2L6 SPRED2 AGL CALU SRSF7 FAM13A TMEM167A TIGAR TIMP2 SESN2 SLC25A14 CDCA8 PECAM1 AASDHPPT GRN ALG8 SENP6 UBE3C BIRC5 BLVRA PGRMC1 LAT TIMP1 CLTC VPS37B CASP3 CIAO3 ARHGEF12 NDUFA1 EEA1 HSD17B8 DNM1L RPL9 MXRA5 PAIP1 EXOG MED21 IL13RA1 PYGL MYLK RAPGEF2 FOLH1 RRS1 MAP4K4 SLC2A1 RAD54L RAB1A H1-0 ADI1 DLD NHLH1 RTKN CHRNA4 ZNF395 RPS25 NUSAP1 MRPS16 ITGA11 DPH2 EFNA1 SLC5A5 WNT5A CASK YKT6 USP22 PRKDC HSPD1 GGT5 MDM2 YWHAB CHMP6 MTF1 PSMG1 PDHA1 BZW1 TNC CLDN5 UBA3 HSP90AA1 KIF20A TNFSF13B USP54 GLUD1 TMEM50A NOL3 CRIM1 H2BC21 PIK3C2A VEGFD TES CDK7 IGF2R MSH6 MCM2 IFI44L CNN1 PRKX RPL15 DUSP14 CSRNP1 BBS10 ORMDL3 CXCL1 RELA PLA2G15 PMM2 MEST SRSF1 GARRE1 NUP93 PTPN6 GSN HMBS LRPAP1 UTP14A TIPIN NCK2 PFKFB4 MRPL3 KIF23 E2F8 RABGGTB PKIG COPS5 PGAM1 FURIN KNSTRN SERTAD1 MCM6 IFITM1 TCTA AMIGO1 TPX2 C2CD5 MRPS23 PAX6 AP3M1 FRS2 UQCRFS1 NQO1 CTNND1 BECN1 DLGAP5 DLL4 LEPROTL1 ABCC2 PPP2CA LRRFIP2 MYB CENPK TUBG1 ASF1B CLEC4A CCP110 CYP26B1 GREB1 EXOSC5 ASF1A SCCPDH CTTN CDC25A DECR1 H2AC8 TRIP13 CDKN3 CCT6A CHAC2 NISCH PFAS SLC26A2 IARS1 VEGFA HMGA2 LHX2 NOS3 MAPK3 DCUN1D4 RUMY2 DNAJB14 SLC30A1 ZEB2 E2F7 DPP10 NFE2L2 RARA SEMA6A MTFR1 KCNF1 CALR EIF2S1 RPL28 COPA EMG1 ABCC4 ATF6B ELMOD1 CTSD BCL2 PPIL1 NCAM1 RPS27A PRKCB RHOV NAMPT GALE GSR MNAT1 SATB1 PPP1R17 HEXA EDEM1 FAT1 ZBTB35 LPCAT1 TST NR4A2 TLK2 ADO SLC17A6 PLEKHJ1 NUP50 AK3 INSIG1 EEF2 CASP9 BMF PLA2G7 CD58 CREG1 UBE2C ST3GAL1 TMEM128 RPA2 AP2B1 ABCC5 ADAM12 CSNK1D FANCI BDNF PIK3C2B RIPK1 NUP62 EGR1 PIK3R4 MAP3K4 EP300 SLC47A1 STXBP2 SKIC2 RPL29 COPS7A EIF1AX EBP LMOD1 MTA1 COASY SIRT3 LUM FLNA NFKB1 TCERG1 ZP3 NNMT NRIP1 PKIB GGH GPHRB SYNE2 LPAR2 HMMR RPL22 HOMER1 PSMC3 KAT6B OPHN1 SLC11A2 RBX1 EIF3D C5 NES PCDH8 TRAK2 DNTTIP2 GADD45G FLRT2 ANXA5 AHSA1 MAST2 CASP7 FYN CNN3 SOX4 PCNA DHRS7 CEBPZ HSPB1 SEMA3A CBX4 PLCB3 VDAC2 TACC3 TENT4A ATRX UBE2T PDE4C PLXDC2 PAPOLA H2BC9 BPHL PRDM10 SIX1 BIRC2 NPEPL1 POLG2 DDIT3 MAPKAPK3 GNA11 CHKA IGFBP2 RPP38 VAPB STIL DDC XBP1 ACADVL EOMES MRE11 POP4 RPN1 MND1 CLSTN1 FKBP4 ACAA1 PSEN1 PSMB6 GNB5 ATRAID CTNNB1 LSM6 SLC6A3 GPX4 STX1A SPMIP6 PDHX PPM1L JUNB MAP1LC3A COIL GFUS NEIL3 TIMMDC1 GRIK5 TNIP1 NFKBIE CLPX WIPI1 FAM174A ADSL DUSP22 DAG1 SMC3 GUSB FASN OST4 NOC3L LMNB1 DAD1 TMCO1 KRT17 EIF4B C1S DNMT3A ALDOC TAPBP TRAM1 HECTD2 PRDX2 GSTZ1 SEPTIN10 SMC1A LYPLA1 JAK2 HNRNPF TCF4 PARK7 ECD SOX9 NCAN FLAD1 CD4 PSMC6 MSRA CXCL14 LOXL1 NAA50 BRIP1 TRUB2 ZDHHC6 RUMY3 TLCD3A CDC7 TRAP1 ESPL1 DCP1B DDIAS NUDT21 TMEM190 TBPL1 VAT1 SULT1A1 NUDT5 SEMA4B H2BC14 BTG2 MAFF ARL1 ELAVL1 MORF4L2 SGCB PGA3 ATG12 EPHX1 IKBKG MVP PIK3R1 HEXB SLC35A5 CDK4 RNH1 CENPH PRKAB2 ACADM MBTPS1 PLGLB2 BRPF3 PIP4K2B AARS1 DEK SMC4 HADH STEAP1 LRP10 MRPS2 SULT1C2 SNRPA HSP90B1 UEVLD CORO1A TMX1 HEATR1 NDUFV2 AMY2B NR3C1 ZBTB21 RTN2 HSD17B11 RNMT CCNH KHDC4 NOL11 ATF6 IRF7 UBE3B PIK3R3 RPL8 JKAMP HSD17B10 DCTD AMY2A DFFB KHDRBS3 MYO10 LYAR CEL HSPG2 PAXIP1 PAICS KCNQ3 KIF15 MRPL19 SMNDC1 SKIC8 APTX TXNRD1 SNCA SNRPG EIF3K CSK RPS5 ITGB1 RUMY1 CDC25B EGFR PPIA TXNDC5 SMARCA4 HAUS1 NR1H2 ZNG1E CNOT4 NEK2 GNAQ APPBP2 BBC3 RAD9A PLEKHA7 ABCF1 RPS6 NOTCH3 NUP133 ENDOG PLS1 KCNQ2 SACM1L TAF7 GDPD3 KIT RAD21 GSTA4 NRF1 RRP12 SLBP DAPK1 APOE ELP1 PGA5 POP5 ATP6V1B1 RANBP2 UGDH HSPA5 SKP1 TPM1 ZFAND1 UFM1 MYBL1 FGF7 PWP1 GAGE1 RWDD4 TUBA1B SLC35B1 G3BP2 DAXX CHAC1 RAD51AP1 PAK4 NFKBIZ TNFAIP2 KIF14 TRAF6 SNX13 DDX42 LAMP1 FAS IKBKB CENPA RAB4A SLC6A8 SHB NR4A3 MAP1LC3B FDPS HSPA6 GINS3 KLF6 FOXO3 AKR1B1 NRG2 ARPC3 VPS72 CTTNBP2 MEF2C EPB41L2 MSMO1 PTPRK DYNLL1 FBXO22 TK1 GAPDH STRBP IKZF1 DSG3 TIMM17B RPSA UBE2Q2 EBF1 OXSR1 MAPT ZAP70 EEF2K GNB3 RPA3 INHBE ST3GAL5 ARSG AKR1B10 LSM2 PRKACA WDR3 GNAI3 GMNN ATAD5 DNMT1 ZNF260 BCAT2 PDE1A LIPA EIF4EBP1 DHX15 JAK1 CASC3 CAB39 H1-2 CHMP4A CANX PNKP YIPF5 LRP1 CDC26 BCL2L13 SLC25A4 ATF1 ATP11B CCNF TCEAL9 NUP88 ZMYM2 CSNK1A1 VPS4B PGM1 VAMP7 IFITM2 LIG1 MSL2 CDC6 FBL PIGB COL4A2 TBC1D31 WARS1 BRD2 HMG20B NRG1 MAP6 VAMP2 CCDC85B PTK2 CMPK2 MTMR2 MRPS6 TPRKB MEX3B MRPL15 SSB IGHMBP2 POR SELENOW GNS PSMD3 LAP3 NTRK1 G6PD PYCR1 PINK1 NDUFB3 SLC71A1 CHUK MPC2 SLITRK1 ATAD2 PRDX1 AKR7A2 PCDHA1 RBFOX3 EMX2 POU4F1 H1-4 MTF2 METTL2A ZNF589 SSR1 MALT1 ETS1 HK1 LCP1 GPX1 LRRC34 GDPD5 CEBPD ACHE TSC22D3 SRSF10 ABCC3 RPS20 IFNGR1 CRABP2 UBE2G1 ORC6 KTN1 ECI1 TPBG IARS2 ACAT1 TNFAIP8 GNAI2 TOPORS PIH1D1 FUT4 SYTL1 TIMM9 PSMC1 PCDHAC2 CREBRF CYP2D6 TERT RAC1 GNB1 TMED7 ARID4B BZW2 ECH1 TF SDHB RPL32 TMBIM6 FCHO1 MSH2 GRM4 BSCL2 EIF3C RPL13A NT5DC2 TUBB3 FEZ2 ARHGAP9 TP53I3 OAZ1 DEPDC1B SOD1 PODXL TGFBR2 RELB GET1 CDCA4 MANF COL2A1 CD320 PLK3 SLC25A13 SEL1L MAT2A XPO7 GTF2E2 SKA1 POLR2E CHN1 FBXO5 PDGFB ATF4 RASSF1 ZNG1A STUB1 CDK19 EIF3A MDH2 RPIA DBNDD2 SERPINE2 LEF1 REEP5 SYNGR3 GNPDA1 PPM1B NLRC5 FBXO7 TM9SF3 CREB1 SYT1 GFOD1 STAMBP MT1G ACAT2 PEG10 SNRPD3 TTC4 PPARA APP BRCA1 SH3GLB1 GAGE2D CACNA1A CDCA3 IFITM3 SRP72 FHL2 PSMB10 SPAG7 TNFRSF21 H3C3 IFI27 GATA2 TSKU ATP6V0B RPL17 DSC3 TJP1 TOMM70 ASB3 SMAP1 SUZ12 TIMM23B P4HA2 POMZP3 CLTB ZNF420 CD19 INTS3 NRXN1 IFRD1 RPL7L1 DYRK3 PCMT1 BLTP2 HIKESHI PEX3 CARS1 FSTL1 SNAI2 C2CD2 SLC7A5 SGK2 ATP5F1C HTATSF1 MAP7 COL16A1 NGRN LDLR TIMELESS KYAT3 SEMA6D ATP1A2 TSPAN3 TCEAL4 PTPRF AKT1 G3BP1 HLA-A SLC1A3 CDC42 SEC62 UBR7 HOMER2 TUBB6 KLHL21 RSL24D1 MARCKS SPTAN1 TP53 KRT18 SOS1 AHCY SLC3A2 COXFA4 KDM5A BCL2L2 PCBD1 CENPW SLC25A46 PIGP SLC18A2 GSK3A SOCS2 BCL2L1 ATG4C MOB1A HMOX1 TATDN2 LRCH4 FSD1 SEC11A C6orf62 ZBTB41 ELOC NET1 MCM7 HERPUD1 OIP5 PPP1CC TRPV1 RNF121 CAMK2B TIPARP NUDCD3 OSTC ETFA PDS5A GXYLT1 FN1 MED24 ACTA1 PSMB3 BEX3 PIERCE1 ANO10 SPC25 PDK4 DDR1 HBA2 ACE GRB14 ETFB NUF2 DMTF1 SIX3 NANOG IKBIP STOML2 ALAS1 WDR7 PSMD4 CTHRC1 MYO18A GUCY1B1 CSNK1E GPHRA NPDC1 EN1 ANXA8L1 BCL3 GCLM TOMM34 TFAM RFC4 KIFBP INA FDFT1 SNX11 RBM34 DACH1 TAGLN TBX2 CYP2C9 TOMM20 ITPR2 SAMHD1 ABCC1 CALM3 NR2F6 IER3 MAPKAPK2 NCBP1 PRPF4 REL TXNRD2 RAI14 PSME3 NEUROG2 APEX1 CENPF SH3BGRL3 MOK CLK2 APLP1 PARP2 SGPP1 ACLY NFIL3 MSI2 KRT19 COMT NR5A1 B4GALT5 PSME2 KLHL9 ARNT2 CCNB2 GSTM2 BCAT1 ITGB1BP1 ERO1B RASA1 RRM2 SCARA3 CALCOCO1 TNFRSF10B CYC1 CDK1 MED1 CIAPIN1 NR2F2 IGF1 TRIB3 MCOLN1 SCYL3 AKAP8L VAV3 ITGAV VKORC1 ATG3 ITGA4 CAPS SMARCA5 ITFG1 TGFB3 IRF1 B4GAT1 APBA1 CYP51A1 LSS ATP5PF ONECUT1 MAPK13 EPHX2 CEP57 RBM12B H3C2 EAPP MAFG VGLL4 SLC39A10 PARP1 GTPBP8 RPL36A SNRPB PVR MICALL1 GABPB1 H2BC13 ELAVL3 HSF2 OGA LAGE3 UBA52 DMRTA1 METRN XRCC5 ID1 GABARAPL1 CES1 MAP2K5 KRT15 ZW10 KEAP1 SLIT2 EIF2B1 ATP6V1F GLOD4 BDH1 C1D DUSP11 HEBP1 SCRN1 SPCS2 FIG4 RPS13 THEM4 CNPY2 DDIT4 PTEN FGFR2 KNL1 CRISP3 CPOX ELAC2 CCNA2 CDK6 PRELID3B KLHL24 GIN1 CHIC2 TUBB4B H2BC5 DAAM1 PI4KA SUPV3L1 GDF15 TAF9 ABCB1 ABCA1 AATF EXO1 MAPK9 TRIM13 RAN ATP5MK PGF SUV39H1 PHKG2 GPI NNT COL11A1 MLLT11 ASGR1 STEEP1 ZNF114 PRAF2 NFATC4 RPL11 TCFL5 STMN2 ISOC1 PTTG1 NDUFV3 H2AC6 SCP2 CDK13 ARNT RBM15B CDC16 TMEM97 KARS1 TSPAN1 DNM1 CACNA1B CDC20 RNF19B BAAT F2R AMDHD2 RPL35 C1QBP ETV1 FAIM FSAF1 STAP2 MYL4 BANF1 DBF4 PLP2 FAM20B PAK1 BRMS1L NME1 ELOVL6 FIRRM RPAP3 TPR TMED2 EEF1B2 CIRBP PDIA6 SORBS3 DLAT GAA PSMF1 IDI1 ATP1B1 PFKL DNAJB4 TMEM65 RELN POLR2I UQCRC1 MT-ND6 GCLC STAT3 CBLB WIPF2 PSIP1 AQP1 LAMC2 TUBA1C PHGDH CHST11 CAST COX6B1 PSEN2 ARHGEF9 LYRM1 GSDMB TARBP1 PAX3 SMIM19 DHFR B4GALT2 WASHC4 ASCC3 SPAG5 PLK1 ACSL1 PPM1E GTF2H2C DNAJA3 ZNF555 RNASE4 GPC1 ANGPTL2 POLE2 MELK SHCBP1 CHMP2B KCTD5 RPL26 BAK1 CTPS1 PSRC1 EBF3 SYP HS6ST2 PSMD14 HTRA1 RPS18 OLIG2 POLR1C USP18 GALNT3 ATF5 AIFM1 TBC1D9B LBR CTSL COQ8A GSTP1 HSPA2 KRT81 GABRB3 RALA NOP56 ZNF367 SPR TOP2A LSM5 PPP2R3C DUSP4 KIF18A ENOPH1 FTH1 PGK1 SAT1 CAT TXNDC9 MCM4 C1QB NENF CIB1 STAT5B CNKSR3 GDI2 UQCRQ SDK2 COG2 ACADL NCEH1 TPI1 SLC2A6 LRRC41 PAFAH1B1 ATP6V1D NFKB2 KCNJ8 RALGDS DHDDS IFI44 SLC35A3 TMEM14C KIF2C MDK ME2 CDKN1B GNAS EPHB2 PRKN SGO2 MUC20 NPC1 ANP32E NSA2 CASP2 IGFBP4 IRS1 TMEM126A NFE2L3 GNAI1 DNAJB1 PCK1 CEBPB RFX5 RNPS1 PUS1 AMER1 MBNL1 MAPK14 ATM PLSCR3 ZDHHC16 B3GAT1 MRPL36 PSAT1 PPARD OXCT1 ATP6V0E1 GLI3 RFC3 ACTG2 RPLP0 FGF8 PTPN12 CDK2 RSU1 APOC1 CXCL5 CCL11 PSMD8 PHKA1 FPGT RFNG ZNF586 CLK1 ACTL6A EPHA7 EI24 HSPA9 NOTCH1 PLIN2 RPL39L POLR2H GOT1 RPS10 BUB1B PPARGC1A PRUNE1 XRN2 TUBB2B PSME1 OLFML2B DDB2 PPP2R5E KIF18B TUT7 RHEB H3C10 P4HB PMVK FBXL12 TCEA2 SMC2 FOSB ZNF165 CMSS1 RPL19 ID2 RPL6 WDR12 SDC1 TRIM2 MAP2K4 PRR7 ZNF469 SLC1A4 HMGCS1 MYCBP2 BTN3A2 PHKB DCK ZNF587 SGCE KDM3A ENOSF1 COQ5 PPOX AIF1 TUBB2A MEFV BLMH NRAS MACF1 SLC27A3 ADAT1 CEP55 TM7SF3 CYBRD1 ALDH3A2 SLC38A1 HERC5 BRD3 SYPL1 GEMIN5 SEPHS2 GRIN2C ACD PAPSS1 HNRNPM HCST CISD1 MBD4 WASF3 SFTPA1 ORMDL2 DENND3 FPGS PLAGL1 EVL GAS2 KITLG TTK MAPK1 KDM5B STIMATE B2M SPAG4 OTUD7B CCT5 S100A13 ANXA7 UNC50 ENC1 CIT TM9SF2 SRXN1 HYOU1 NEFH ATP5F1B PIGF RFC2 FOXJ3 MCUR1 CCT7 GTF2A2 RUVBL1 RGPD1 CES2 ACTA2 TSEN2 MED12 ARF4 ATIC ACTN1 DMAC2L GOLT1B PFN1 PRKAB1 CKS1B SRPX PRKAG1 SCAND1 FOXO4 GTF2H2 ALDH8A1 IGF2BP2 CHRNB2 DIPK1A ARHGAP1 EIF2S2 IDE RHOB TGFB2 MUC1 NUS1 GRIA2 MPDZ ERBB3 PDIA5 MAD2L1 L1CAM CCND2 USO1 CYP2C19 LGMN POLB NIPSNAP3A BTK CDK5R1 RGS2 CCDC92 NAV1 SRD5A1 SLC1A2 CIAO2A AR CTH ATP2C1 TP53BP1 BAG3 GEN1 MYBL2 NAT1 CREBBP CYTH1 LSM1 CPNE3 TRAPPC3 EIF4G1 APBB2 MPO HPRT1 CYP39A1 KIAA0753 ISL1 NCAPH FERMT2 AOPEP GSK3B STX4 SRC TMED10 POLE3 CRTAP GIMAP8 ARIH2 ANKRD10 PECR SELENOS ABHD6 MAGI1 DRD2 ILK IFRD2 ZWILCH KLHDC2 TPD52L2 VDAC1 ZNF318 PPM1D WFS1 PFKP MITF AEN VPS28 PLSCR1 BAX CHP1 ZNG1F OPN3 WASHC5 EPS15 MAP2 DPY30 SLC25A6 MRPL40 PLEKHM1 CREM CHERP ARHGAP8 CNPY3 EXTL1 HSPA8 CAPN1 PCLAF IFNAR1 BCAS2 CSNK2A2 COG4 HES1 KIF13A RAB27A H2AC11 RUFY3 PRKG1 RPL3 NAA20 AKAP8 CTCF VWF YWHAZ RPL4 HES5 NR1H3 KIF11 JUN ARRDC4 PHLDA1 MAPK12 CANT1 ME1 SUMF1 TOPBP1 ITPR1 COPZ1 MKI67 ADH5 VRK1 MORN2 UBE2K PIK3C3 AXL MRPL53 CAMSAP2 GPATCH8 MTR CXCR4 ABHD4 ITGAE ZWINT CDK5 PPA1 PCDHA9 CFLAR RMI1 NCOA3 GNMT SRP9 MAP1B ZNF180 SLC35F2 PSMA4 ARIH1 SLC27A1 RBM20 TWF2 NCK1 PPP2R1A COL1A2 TRIAP1 CTSB INSM1 CCNG1 STK10 NAIP OXA1L KCNK9 DLL1 ARPP19 ADAM8 PANK3 ASS1 SPTLC1 DPM2 COL1A1 PPIE RRAD UBE2A NPRL2 MRPL13 HPN DOCK2 RNF167 TEX10 PRKAA1 LILRA6 NFKBIB NR2F1 GMPR2 ABCF3 STAT4 CENPU ERBB2 TLE1 RNF145 CTSS RACGAP1 S100A4 H2BC15 NVL F3 ALDH9A1 SNX7 ICE1 KAT6A CARMIL1 GSTM3 NCAPD2 JMJD6 RPL7A ETF1 COA6 BCL7B PXMP2 WDR43 GRB10 CD24 PROS1 MINDY1 CDC45 DDR2 NEUROD1 HDGFL3 CDH11 PSENEN NGFR RGPD2 TRIB1 FIS1 TOR1A NDUFA13 CENPE PRKCZ GUCY1A1 BTG3 SLC2A14 RBP1

Column: 204_2020_2970_MOESM1_ESM.xlsx-cI_Rotenone-Gene_ID
Caption: Supplementary file1 (XLSX 16231 KB)
Genes (2201): EAPP ANP32E SLC25A6 SDC1 PXMP2 PARP1 SMARCC1 RFX5 ID2 PRR11 GAPDH PSMC6 OXCT1 WIPI1 PTK2 F2R DOCK2 STMN1 DUSP22 FOXO3 STOML2 SERTAD1 H2AX SAMHD1 ATF1 TWF2 CEP55 POP4 SLC25A14 COMT ADORA2A ADGRE5 PRDX1 MRPL15 SMAP1 FBXO5 DSC3 PDHX LYRM1 SLC2A6 USP6NL DAG1 ZNF587 VDAC1 PIK3R4 DDR1 RSL24D1 LRRC34 CDK7 GPATCH8 CTH PAX3 TPR BLVRB ADO FOSB MYBL1 ZAP70 LRP1 GNS YKT6 ATMIN H2AC8 CYP39A1 UQCRFS1 PSMD2 RFC5 TMED2 PRR7 TPM1 MMP2 DBH PSRC1 ASGR1 PCBD1 LMOD1 PIGB LYAR ACD CHIC2 CDKN1A APPBP2 PAICS RPA3 EPHX2 CCNB2 NSDHL JADE2 CCT5 CDCA3 ACP1 GGT1 PRKX PRDX3 CRELD2 HNRNPM PLRG1 UNKL NUDT21 RPL13A CTTNBP2 MBNL1 HOXD8 GRIA2 TCERG1 ORC4 PROS1 DERA SLC35A1 DNTTIP2 SQSTM1 GCLM HSP90B1 MRPL14 PSMG1 CALU HOMER1 STEEP1 CCNA2 BID ALDOA KAT6A MAFG CEL DFFB TBX2 UTP14A CGRRF1 FN1 ABL1 CSRNP1 HSF2 USP18 GOLGA2 TTC17 FAM20B DHFR RBX1 ATAD2 ZNF586 GPI PBK HMOX1 SEMA3A ZBTB41 DCC SELENOW SPCS2 SCARB1 C1orf162 XBP1 CLK1 WDTC1 CASP3 ZBTB21 SULT1C2 CNPY3 KCNQ3 PRELID3B CDK19 ACADM IKBKG PPM1L UQCRC1 TNFAIP8 MED1 SSBP2 BTG3 PPP1R17 HS6ST2 MYCBP NHP2 PTPN6 BDNF C1QB PHLDB2 PRC1 CLIC4 SKIC8 MARCKS CHAC1 BLOC1S2 RPL22 NME1 ELAVL3 MELK SELENOS ACOX1 DNM1L CTSG SFTPA1 EBF3 ABCB6 DUSP3 NFKBIB DSG2 GUCY1B1 TP53BP1 CAMK2B ATM SLC25A27 CSNK2A2 DEK STK10 PLEKHJ1 PIH1D1 NR5A1 GSK3A CORO1A HLA-A OAZ1 SLC35B1 ECH1 IARS1 DBF4 APP CHRNA4 NTRK1 DHX15 TMEM128 CCP110 EIF4EBP1 PECAM1 GUCY1A1 SNURF TIMM22 RPL24 FAT1 RECQL PRKCZ RAB4A MYC NR1H2 NVL SYP COIL WIPF2 MRPL58 RPS5 SYTL1 NR1D1 INS TUBB6 SEC62 MPZL1 ZFAND2A RAPGEF2 RAB11FIP2 CREBRF DRAP1 CTSL ZRANB2 IPO5 XRCC1 ZNG1A OXA1L CANX BBC3 TP53I3 SLC25A13 ATF6B PRKCD GNA11 MCM6 ZNF318 RUMY1 CERT1 ZNF274 FCER1G CKS2 SACM1L DNMT1 ATF3 PSME2 COL11A1 PLA2G15 NOC3L SLC75A1 ARHGEF12 BZW2 JUN COG2 FGF7 ATP5MK INPP1 ETV1 AMDHD2 TRIP13 HMBS ENDOG NT5DC2 TXNRD1 PUS1 MDH1 PLAGL1 GPHRB DCTD NPDC1 SLC1A4 CHERP RBP1 PRKN CDK2 HSD17B11 CENPU SRXN1 TOMM20 LAMC2 HSPA1B CD4 PDCD6IP KDELR2 ACAA1 CDC42 HDAC9 FSTL1 BRMS1L ONECUT1 FDFT1 CISD1 E2F1 AKAP8L EXOSC5 SLC71A1 GNMT MED21 BIRC6 RRP1B UBE2V2 RPL3 VPS4B RFC2 TESK1 PMVK LDLR PLIN2 NFIL3 PRKCB H2BC21 BZW1 NCAPH POLE2 MDK TUT7 EMX2 ATP6V0E1 C1S LSM2 PLOD3 CARD8 COXFA4 GSTP1 DECR1 ASF1B NSA2 ETFA KRT6A CAPS FLAD1 NCBP1 DYRK3 AP2M1 SLC35A3 DLL1 RTN2 RFNG YWHAZ IGF1 HSPE1 MAP4K4 ORC1 MAPKAPK3 ETS1 EIF3D HDAC6 HEXA SSB TENT4A KHDC4 HIF1A VAV3 PSMD4 LGMN WDR12 RPL36A CREB1 MTF2 ZP3 CEMIP2 ATRAID MAPK9 CYC1 PHGDH CNN1 ALDH2 MYLK SLC2A3 APLP1 GSTZ1 SNRPA DCP1B CD24 XPNPEP1 GNPDA1 NRIP1 TIPIN NFKB1 MXRA5 CDC25A POLR2E PIGP MRPS2 MRPL13 PSMC3 FIRRM MTFR1 MRPL53 RHOA MAPKAPK5 SORBS3 AK3 POLR2I BECN1 ICE1 PPP2R5E PARK7 CDKN3 HADH PLXDC2 ZEB2 GINS1 COL1A2 SYN1 TAF9 PSMB10 ATIC CENPW OLIG2 SLC7A11 DMAC2L NDUFV3 CTSD KCNF1 BCAT2 VBP1 AIFM2 EPHA3 ADGRG1 RUMY2 UBE3B TRAF1 SH3BGRL3 EEF2K SLC1A2 DAAM1 EPRS1 PRDM10 PPP2CA ZNF260 FUT4 NAA20 DEPDC1B UFM1 GARRE1 TCF4 TLE1 ITPR2 MCM3 ANKRD10 TIMP2 PTX3 DPM2 GMPR2 NISCH BNIP3L ERBB3 CCDC92 SCAND1 PIK3R1 CRISP3 MITF ERO1B P4HB SLC26A2 RPL7A MSI2 KITLG CXCL12 AMIGO1 PPP2R3C ATF4 CHMP4C LMNA SLC5A5 HMMR KCNQ2 SNX6 RELN STAR ECI1 CRY1 ELMOD1 TMEM185A ROBO1 TXNDC9 NGRN ORC6 PIK3R3 SLC37A4 DNAJA3 EGR1 KIF18B RBKS HADHA CRABP2 FRS2 CIT SEMA6D CDCA7 HPN GNAI1 AR GIMAP4 AXIN1 PRKAR1A ZNF555 CASP10 SGO2 CDT1 KCNJ8 ATP1B1 UBA52 PIERCE1 ABCC4 HSPA4 MRPS17 HSP90AB1 KTN1 RRM1 LRRFIP2 APOC1 ITGB1BP1 VAMP7 EGFR IGHMBP2 MPC2 TAGLN ATF6 ORMDL2 TBC1D31 CASK BUB1 LAGE3 SRP9 FBXO11 GSN C2CD2L ETF1 ATP5F1C KCTD5 SPMIP6 DDIT3 AMPD3 MPDZ POLB CALM1 AMY2B FZD2 MAP7 CLTB HMGCS1 SEPTIN10 POU4F2 NUP88 HOMER2 PRL NR2F1 RPL6 NDUFV2 HK1 IDH3A MYO10 PLSCR3 CHST11 CASC3 HAUS1 TRIM13 SLK AATF AHSA1 CTPS1 RELB BRPF3 CDCA4 TIMMDC1 TLK2 AASDHPPT PKIG STAMBP P4HA2 OIP5 NOSIP HSPBAP1 HTATSF1 CDK5 CHP1 DLGAP5 PFN1 CTNND1 CSNK1A1 RALGDS CASP7 CDC6 RPS7 ABCC3 ABCC5 SEC11A HSPA13 CYP2C9 IGFBP2 KRT17 ACTN1 TIGAR BMF SMAD4 YTHDF1 HIKESHI INHBE C1D B2M PRKACB TXLNA EBP CTTN GPX4 GTF2H2 ACTA2 ISG15 FAM13A RAB6C CCNC APBA1 UBE2J1 KDM5B PPA1 EXOSC4 IFI44 SOX4 RPS13 BAAT EMX1 CIAO3 COQ8A CHEK1 TERT PCM1 ENO2 SLC30A1 PDE4C TMEM65 WASHC5 PPOX PRUNE1 DNM1 KRT19 C5 CHMP2B NFYB GIMAP8 PRAF2 GEMIN5 TIPARP DMRTA1 GDPD3 TRAM1 F3 HEBP1 IFITM1 ZNF41 GPC1 CEBPZ MAD2L1 RPS27A CTCF RPL15 ASAH1 MPI G6PD HCST KCNK4 IFIT1 RARA ZWINT KIT LAP3 CCL11 MAST2 NAT1 TSPAN1 SNAI2 MCUR1 ITPR1 NR4A3 RAI14 LILRA6 SMAD3 TIMM17B UBE2T COPS5 CDH10 MAPK1IP1L PTEN ZW10 CAB39 HDGFL3 GABARAPL1 TMEM14C MUC20 MAP2K4 H2BC14 INSIG1 MRPS16 RPS20 MRPL12 PRKAG2 ALDH8A1 PPARGC1A PGRMC1 MYB HLA-DQA1 NCAPD2 UBE2K SLC3A2 BAX POLE3 XPC EXOSC8 PRKACA CAPN1 SMAD5 PFKFB4 PTPRF EIF5 CNDP2 CES1 CDC26 CDH11 NFKBIZ SPTAN1 PGA3 PDIA6 ZDHHC16 ANXA8L1 ACAT1 RXYLT1 TNC PAPOLA BCL2L1 GAS2 SMC3 PI4KA NGFR GAP43 NQO1 SPR HYOU1 SLC35A5 PCDHA1 PDHB SIX3 CD55 TRAP1 RSU1 MCM4 NUP133 CCT6A TRPV1 FAH TBPL1 H1-4 EZH2 CNOT4 AKR1B1 CARMIL1 POP5 CALM3 PTPN12 TPI1 WDR43 CDH2 CCNE2 TJP1 RPL8 MAP2 MTMR2 DNAJB9 SMIM19 GOLT1B PLGLB2 LRP10 NMT1 CDC16 PCCB PHKA1 NUDCD3 MAPK13 PSIP1 DUSP1 MT2A STAT4 TAF7 REEP5 HELLS NOTCH1 RPL4 CAT PSMA1 GTF2A2 ME1 COQ5 AKAP8 TGOLN2 RNASE4 SRSF1 DHCR7 PHLDA1 MAPK12 MAFF SEMA6A SNRPB PAF1 VEGFA GGCX AMY1A ARSG CRIM1 TACC3 MT1E TPD52L2 ATAD5 ARPP19 GBF1 PLK1 TRIB1 PIGF KLK2 IRS1 TXNDC5 TMEM167A ZNF469 FBXO32 HDAC2 SKIC2 STAT3 KIF23 USP7 IRF7 PDPN IRF1 NEFH TCFL5 USP54 SIRT3 NET1 H2BC15 PSME3 RPL28 RPL35 DYNLL1 SYT4 SYNE2 RHEB GTF2E2 BRD2 SLC6A8 SUMF1 REL B3GALT6 ADAM12 H2BC3 HMGCR ACTL6A FSD1 FKBP4 UHRF1 MAP6 TATDN2 LSM1 TPBG PYCR1 PPARA LIPA NCAM1 BIRC2 HS2ST1 PRMT5 GINS3 TGFB3 FLRT2 CENPE ITGAE CHUK RFC4 ENOPH1 GLUD1 TM9SF2 EEF1B2 NUDT9 FERMT2 MLEC COL5A1 MYO18A RPL9 PAIP1 ZBTB35 NUF2 ITGB1 GNAS FASTKD5 STAP2 GNB3 TSG101 UEVLD IKBIP CACNA1A CCNG1 DCUN1D4 GRM4 CYP1A1 STUB1 COG4 ABCF1 EBF1 RAD51AP1 CFL2 SOX9 SPOPL MT1G POLR1C H2AC6 PHKG2 ADH5 MSH2 GALE LPGAT1 EDEM1 GLUL CHAC2 AEN PSEN2 GNB5 POPDC3 WFS1 CCDC86 ENOSF1 IFI6 H2AC19 DENND3 TBC1D30 SPC25 CBX4 RAE1 FOXO4 ABCG1 MRE11 IFI44L MEFV ATP6V1D POLR2H E2F7 EED KLF6 SLC27A3 CAST RPLP0 VAPB EVL CYP51A1 APOE TPPP3 NLGN1 PSMA7 ACBD3 DNA2 ZFAND1 DCX ARL4D DENND2D ILF2 CDKN1B VPS37B LDHA NPRL2 MED12 HES5 KIF11 PCDHA9 ADSL IFNGR1 PFKP MYL4 ZNF114 STX4 SLBP PSMB6 MICALL1 APTX DLAT SLC25A46 ANXA5 PSMB3 NOP58 LSM5 SATB1 CYBRD1 PRKAB2 SMARCD2 ATP6V1F SUZ12 KAT2B NPTX1 MORN2 TP53 AIF1 PSAP TRAPPC6A HSD17B10 MAPK1 RPIA EXTL1 RNPC3 PVR GNB1 NUP62 PLEKHM1 TPX2 RNASEH2A SRC XRCC5 PPP1CC GEN1 CLU PGK1 TXNRD2 ACOT9 CRKL LAMP1 FAM229B PSMF1 TCEAL9 EPHX1 HMGA2 AP2B1 CCNH PDGFB ARNT AOPEP TNFRSF21 GSTO1 RPL7L1 S100A4 TMCO1 GOT1 EIF2S1 NRXN1 DSG3 PFKL ISOC1 BTG2 JKAMP H3C3 UBE2Q2 SMC2 BANF1 NUSAP1 BUB1B KIFBP ELOVL6 ANKRD36B NOP56 ATP5F1B ATP6V0B NENF ZNF451 NEFL TSEN2 KCNJ18 GSTM1 MEX3B MALT1 PPARD SMC4 NES ARFIP2 NFATC4 FOXA1 RBFOX3 MRPS23 EIF2S2 HSD17B8 TCTN1 NDUFA1 INPP4B PIK3CA H3C10 TTC4 CRYZ ELAVL1 OGA DPP10 UBA3 TERF2IP ARF4 HSPA9 LUM RNPS1 NOLC1 ARID5B IQGAP1 CETN3 B4GAT1 WASHC4 ABCA1 PPP2R1A CDC20 CDH5 ACTG2 SACK1D TSKU SDHB GPS1 KLHL9 CS CDK13 CREG1 MSMO1 HEATR1 NRCAM HACD3 CIRBP DDIT4 CTNNAL1 H2AZ1 TUBA1A LPIN3 STRBP DHRS7 SRPX NAMPT NRG2 SNX7 CDK4 PSMD3 TGFBR2 ARHGAP9 FAIM KAT6B NOS3 GFOD1 TFDP1 TRUB2 LIG1 IFITM3 GREB1 CXCL14 AURKA SSR1 HSPA8 SAT1 PSMC1 TCEAL4 ARHGAP1 PEBP1 EMG1 UBE2L6 MTAP VEGFD TOMM70 GIN1 NFE2L3 VKORC1 ATG12 MAPKAPK2 UBR7 CD58 RRM2B MAT2A RAD54L NPEPL1 HTRA1 LRPAP1 COL5A2 NAA50 CYB561 YME1L1 CEP57 AKR7A2 IDI1 AQP1 TST YWHAB HSPB1 PMM2 MAGI1 SYNGR3 MMADHC PDHA1 NOTCH2 IL4R ATG3 PLA2G7 PRKDC AMZ2 CKS1B TOR1A VPS28 CCND3 BEX3 FOS KIF2C NUDT5 VAMP2 EXOG FBXO7 SGCB XIAP SCOC ACTA1 GABPB1 COX6B1 SNAP25 FOLH1 TNFRSF1B USP22 EPS15 TMEM126A RPL27 HCK STX1A BAD LEF1 KIF20A C2CD5 SLC17A6 TMEM50A MTHFD1 HAT1 UBE3C TK1 IFNAR1 MRPL36 INA PAK1 GNAI2 DNAJB4 STIL TRAM2 FGF2 GTPBP8 LRCH4 EN1 ID1 MAP2K5 PSMD14 NANOG PSEN1 FOSL1 RAC1 RALA HSPA5 CTSS GRN CASP2 PCDHAC2 ITFG1 SLC18A2 GXYLT1 DAD1 DLG4 CCNF NRG1 TIMP1 PPM1E SLC6A3 PINK1 EIF3C CDC7 COPA ARHGEF2 THAP11 EPHA7 CIB1 RBM20 TSC22D3 LPCAT1 MRPL3 SPDEF SRSF2 H2AC15 TIMELESS TIMM9 UGDH SNX13 ANLN ME2 SHB FURIN KIF15 PITPNA AKT1 CYP11B2 PLA2G4A CCL2 CXCR4 UCHL1 PRKAG1 SMNDC1 MBNL2 G3BP1 ATP11B FBXL12 ZNF395 FYN FASN COPS7A CENPF MCOLN1 IGFBP4 MMP9 MBTPS1 HERPUD1 NEIL3 ATF5 GRWD1 DUSP4 TMED7 CANT1 CAMSAP2 COA6 BLVRA WDR7 CCN2 RRM2 SHCBP1 MT1X CBLB H2BC9 BCL2L2 SPAG7 RPL19 IFI27 SYT8 ALDH3A2 CIAPIN1 ASCC3 B3GAT1 CRK CYCS MAP1LC3A CTHRC1 PTPRK PIK3C2B MTHFD2 NFE2L2 GNA15 JUNB VDAC2 CPS1 XRN2 SLC47A1 MCL1 GCLC FKBP1A PLK3 PPIL1 SLC38A1 NR4A2 L1CAM CSK ESPL1 NPTX2 S100A2 FLNA FBXO22 CRTAP CD19 USO1 CYP26B1 FTH1 SEPTIN1 IDE PYGL PRKAB1 RBM12B NUP85 H1-2 GRIN2D EBNA1BP2 FGFR2 SMARCA5 RRP12 CNN3 HPRT1 CNKSR3 NRAS ORMDL3 SST STAT5B NEK2 SLC25A5 LAT ANXA7 H3C4 ADAT1 PCLAF RAD50 VRK1 NUP50 SEPHS2 RNMT KCNK1 CDCA8 RET GMIP DPY30 KRT81 CHMP4A CCND1 ACAT2 GET1 RNF145 TFAP2A KYAT3 PSENEN PEG10 PLEKHA7 DUSP14 DCTN6 TRAF6 EXO1 ANK1 TM9SF3 CITED2 AP3M1 GDF15 KDM5A SLC35F2 GFUS NIPSNAP1 LMNB1 BPHL ABCB10 SRSF10 RABGGTB VPS72 B4GALT5 C6orf62 CREM NCAN SCCPDH CHN1 COASY HSPG2 NME2 AURKB SCP2 HAPSTR1 USP1 NNMT ALDOC IGF2BP2 AHRR SLC39A10 TEX10 NSG1 DNAJB14 SRM ZNF589 ZNF682 CYTH1 H3C2 RUVBL1 MRPL19 CDCA5 GNAQ ANKRD26 CDH7 CASP9 TP53BP2 CD8A APEX1 SPEN LOXL1 TM2D2 TYMS MTR RAN FAS SMARCA4 PSMD9 PWP1 ABCF3 IFRD2 DBNDD2 RPS25 GAA AKR1B10 SPAG4 PGA5 PUF60 PPP1CB NCK2 DNAJB6 SMIM15 ASS1 NFKBIE PDIA5 ARIH1 ZNF217 MKNK1 ALDH9A1 FHL2 DYNLT3 ABHD6 EXT1 MCM10 TMEM97 HSD11B2 ZNF420 ABCC2 ARPC3 PDLIM1 PFAS NPC1 MBOAT7 ARL1 CDC25B MAP3K4 RGPD2 BCL2L11 TPRKB NFKB2 MACF1 CCNG2 COL4A2 COL16A1 BCL2 DDB2 EIF2B1 RAB27A LSM6 NFKBIA CHRNB2 LCP1 COL2A1 BAK1 GRB14 RAB21 HBA2 RACGAP1 ELOC PGF EEF1G ADI1 NUP93 MCM7 ERO1A RMI1 DDX60 TNIP1 SUCLA2 KRT18 PAPSS1 GPX1 H2BC5 SGCE LEPROTL1 GRB10 CREBBP SCRN1 METTL2A CCNB1 VIM SULF1 ABCC1 BCL2L13 SOCS2 EIF1 SKP1 ACADL NR1H3 JAK1 TMED10 OLFML2B ACHE SMC1A PECR IARS2 MVP ANO10 KCTD9 KIF14 RUMY3 TUBB3 PANK3 IPO13 TF H1-0 VGLL4 ARHGEF9 RASA1 THEM4 RHOV CD320 PPM1B MYBL2 NOL11 DHDDS CDK6 OPHN1 HSPA6 UBE2G1 TSPAN3 RBM15B CENPA FPGS GJA1 PIN1 DTL SLC1A3 RPP40 EIF1AX POLG2 POMZP3 AMY2A MORF4L1 RAD21 STXBP2 POLR2K LPAR2 DUSP11 CDK1 CPSF4 CLTC S100A13 TOPORS ALAS1 EFCAB14 NOL3 SPAG5 DCK H2AC11 RANBP2 GSDMB NAV1 ATP1A1 RWDD4 IFRD1 RRP8 ZNG1E HSF1 BCL3 PSME1 STEAP1 CEBPA MYL12A SRD5A1 RPL32 COL6A3 OTX2 EPHB2 TXNL4B GNAI3 CLEC4A ATRX RUFY3 KLF5 RAD51C EP300 MOK ETNK1 PIK3C2A FDPS SNRPD3 STAT1 SLC27A1 NCK1 SLC7A5 SRP72 RPL26 LIMS4 SUPV3L1 DHX29 HJURP ARNT2 ATP2C1 GABRB3 AMER1 MLLT11 DLL4 BSCL2 COG7 SENP6 COL1A1 PTPRCAP RPP38 ENC1 BIRC5 DACH1 CCDC85B CHKA G3BP2 ASNS BTN3A2 ITPKC IGF1R RPSA CYP2D6 PTPN1 TMBIM6 BAG3 LBR DDX42 TNFSF13B PXN RELA SLC17A7 PIK3C3 ALG8 MUC1 RPS3 SLC11A2 ACADVL POR GTF2H2C ST3GAL5 HLA-E SNX11 SUMO1 MDH2 METRN UBE2A COPZ1 EIF3E LSS AARS1 KEAP1 RTKN SPTLC1 ZNF180 STXBP1 DDC OTUD7B TRIAP1 MDM2 ARIH2 ABCA6 KIF4A AGL CLSTN1 RPL39L RRS1 GUSB MCM2 UBB MPO RPA2 FZD1 SH3GLB1 PRKAA1 NIT1 P4HTM HEXB CYP4F2 TXNIP ZWILCH MIF ARID4B PLS1 MCEMP1 SLITRK1 SHC1 PRPF4 ICMT P2RX3 TRAK2 RPL11 MNAT1 SLIT2 ATP6V1B2 PPM1D GDPD5 IFITM2 MSL2 FCHO1 NUP37 TALDO1 UNC50 RAC2 SYPL1 NRF1 CTNNB1 APBB2 NR3C1 ETFB GLI3 RPS6 MRPS6 EI24 ECD ADCY1 CCT7 HSPD1 MINDY1 TUBG1 SGK2 SLC25A4 CLPX CCND2 DFFA CCN4 SKA1 EIF4B SCARA3 SEL1L DENND4B RPL29 SNRPG PCMT1 UQCRQ ATG4C BCAS2 MANF AIFM1 DNAJB1 DRD2 PDS5A TBP STK25 NHLH1 SMAD1 GLRX BLMH KIF5C MAP1B CDK5R1 MTA1 CSNK1E FTL KNSTRN AXL MRPL37 HMG20B NCAPG FKBP5 HES1 PTTG1 MOB1A RHOB H2AZ2 SNCA GADD45G GABBR1 TNFRSF10B EFNA1 ZNF165 RIPK1 RNF19B WDR3 NNT TRIB3 DNAJC15 PNKP KHDRBS3 TAPBP PSAT1 PPIA PPP2R5A NUP107 ROCK1 MAPK3 SUV39H1 TGFB1 CLDN5 ANGPTL2 GLOD4 LHX2 KIAA0753 IER2 SEC23A PCDH8 NOTCH3 NCAPG2 NEUROD1 PLSCR1 UBE2C TLCD3A GINS2 NCOA3 TOMM34 ABCB1 FPGT ARRDC4 EIF4G1 ATP11C KIF13A TCTA SPTLC2 NCEH1 TBC1D9B LRRC41 MYCBP2 ZMIZ1 MRPL40 ACSL1 CENPH WASF3 GSTM2 PIP4K2B CALR ELP1 CPNE3 HSP90AA1 DDIAS FKBP14 BNIP3 RBM6 FANCI UBQLN2 SLC2A14 PHLDA3 ASPM OST4 TGFB2 OPN3 MAN2B1 DUSP6 TUBB2B RNH1 GGH ISL1 SERPINE2 RAB1A MEST CNPY2 USP14 DNMT3A PDE1A WNT5A TUBA1B PAFAH1B1 MYL1 RPL17 GATA2 KDM3A HERC5 INSM1 TRIM22 CACNA1B MAPK14 MED24 RB1 ST7 FEZ2 MKI67 VWF GADD45A SCN3A RPS18 SLC5A6 RFC3 TUBA1C SGPP1 KLHL21 PGM3 IGF2R PLCB3 RGS2 MND1 MSH6 XPO7 DLD CBR1 GAGE2A PRKG1 SPRED2 HSPA2 BOD1 SESN1 PNP ITGAV FSAF1 EIF3A NAIP TIMM23B POC1B-GALNT4 DIPK1A GLB1 NR2F2 DAPK1 ADAM10 GDI2 BRCA1 BLCAP EEF2 H2BC13 NLRC5 RNF121 IL13RA1 ILK ZDHHC6 TUBB2A ELAC2 CEBPB TARBP1 NDUFB3 ST3GAL1 NIPSNAP3A PARP2 BRD3 PPIE CSNK1D FOXJ3 CHMP6 POU4F1 PPCS GSTM3 PSMA4 NR2F6 TIAM1 GSK3B CES2 NDUFA13 BTK IKZF1 MT-ND6 ANXA2 DPH2 SIX1 DDX10 E2F8 PEX3 CHEK2 KARS1 ZMYM2 COL4A1 RAB31 RPS27L CNTN1 TFAM TOPBP1 TUBB4B HNRNPF BBS10 EIF3K RPAP3 KLHL24 BLTP2 SRSF7 SESN2 ATP5PF EEA1 CENPK MTF1 ACLY CDC45 CXCL5 SRSF9 NDRG1 FEN1 RAD9A RPL36 TRIM2 PGAM1 ATP6AP1 WARS1 FIG4 COX8A CMSS1 NEUROG2 B4GALT2 ADAM8 IKBKB FGF18 ASF1A STMN2 JAK2 DMTF1 PRDX2 ERBB2 SYT1 C2CD2 BCAT1 STIMATE SDK2 RBM34 KLHDC2 EPB41L2 RNASE1 TCEA2 CIAO2A ABHD4 PSMD10 S100A14 TES PHF5A GMNN IER3 PAK4 JMJD6 GLDC RGPD1 NFATC3 BRIP1 CARS1 SLC2A1 HECTD2 FGF8 MAPT PCNA PODXL ITGA4 DEPDC1 RASSF1 CHAT COPB2 GRIK5 ACE PUS7 FBXO21 TMX1 PTK2B FAM174A MAP1LC3B CYP2C19 CYP2E1 SOS1 CALCOCO1 ARHGAP8 SEPTIN5 PDK4 CIAO2B UGT2B7 INTS3 MBD4 ALDH7A1 RRAGA AKR1C3 NUCB2 PSMD12 RPS10 H2BC12 KNL1 GADD45B KIF18A BCL7B PSMD8 ZNG1F SCYL3 TTK MORF4L2 OSTC PAX6 RNF167 ACTN2 RPS2 SULT1A1 PAFAH1B3 SOD1 GALNT3 FBL VAT1 PGM1 CLK2 RPN1 AHCY PAXIP1 C1QBP PPP1R15A LYPLA1 OXSR1 TRAPPC3 CEBPD TOP2A ASB3 PLP2 BDH1 RTN4IP1 ZNF367 NUS1 GPHRA PHKB MSRA SEMA4B CPOX MEF2C YIPF5 DAXX TM7SF3 CTSB GSR
